Paper: PMC3893644
Source: Rummagene, which extracts columns of genes from supplementary tables. Genes are given as human symbols even where the study used another organism, and not in the table's order.

Column: srep03719-s1.pdf-10-IMPDH1
Caption: Supplementary Informationsupplementary material
Genes (13): MMP13, KIT, ITGAL, MMP2, MMP10, KDR, MMP9, MMP1, IMPDH2, MMP12, MMP8, MMP7, MMP3

Column: srep03719-s1.pdf-11-NOS2
Caption: Supplementary Informationsupplementary material
Genes (11): SIRT5, NR3C1, TYMS, TOP1, PNP, POLB, VDR, PDPK1, RARA, PPARD, PGR

Column: srep03719-s1.pdf-12-MMP1
Caption: Supplementary Informationsupplementary material
Genes (7): MMP7, MMP10, MMP13, MMP12, MMP2, MMP8, MMP3

Column: srep03719-s1.pdf-13-Unnamed_0
Caption: Supplementary Informationsupplementary material
Genes (36): MMP12, KIT, AR, ESRRG, MMP3, ABL1, DCK, MMP13, HPRT1, AKR1B1, GSR, IMPDH1, MMP2, F2, MMP9, LDLR, FSHR, DHODH, MMP7, CSF1R, MMP10, HDAC8, ITGAL, HMGCR, EGFR, FDPS, KDR, MMP8, GART, MMP1, DHFR, BRAF, CHD1, IMPDH2, ESR1, ATIC

Column: srep03719-s1.pdf-14-NOS2
Caption: Supplementary Informationsupplementary material
Genes (15): PDPK1, NR3C1, POLB, PNP, TUBG1, SHMT1, TYMS, SIRT5, VDR, RARA, TOP1, RXRA, PGR, PLA2G2A, PPARD

Column: srep03719-s1.pdf-15-Unnamed_0
Caption: Supplementary Informationsupplementary material
Genes (20): MMP7, F2, PLA2G2A, ATIC, MMP3, PPARD, CHD1, POLB, MMP1, MMP8, PNP, BRAF, ESRRG, TOP1, IMPDH1, MMP2, MMP10, NOS2, MMP12, AKR1B1
